Source: Rummagene, which extracts columns of genes from supplementary tables. Genes are given as human symbols even where the study used another organism, and not in the table's order.

Genes (50): IDH1, BRAF, SMARCA4, VHL, RB1, NF1, CDH1, KDM6A, SETD2, ACVR2A, KMT2C, B2M, MEN1, PTEN, NOTCH1, NRAS, SMAD4, KDM5C, BTG1, CREBBP, AXIN1, MAP3K1, SPOP, CDKN2A, CTNNB1, TERT, FBXW7, NFE2L2, KEAP1, KRAS, ALB, PTCH1, ARHGAP35, EGFR, DDX3X, PBRM1, KMT2D, SF3B1, BAP1, APOB, ARID2, ATRX, TP53, ATM, ARID1A, GATA3, PIK3CA, APC, PIK3R1, FOXA1
Column: 41586_2019_1907_MOESM5_ESM.xlsx-Figure2b-Gene

Paper: PMC7054212
